Paper: PMC2235894
Gene lists read by software from the paper's tables and supplementary files (Rummagene). Names were converted to human gene symbols, whatever the organism studied; row order is not kept.

Column: pmed.0050035.st003.xls-Table_S3-Unnamed_1
Caption: sets on HG_U133 Plus 2.0 microarrays than HG_U133AAofAv2 microarrays. All genes are listed in **Table S3**  Lenalidomide Response Signature(28 KB XLS)  Click here for additional data file
Genes (30): AGO2, AHSP, ALAS2, ALDH5A1, ANK1, CA1, CXCL8, EPB42, FAM117A, FECH, GLRX5, GSPT1, GYPB, HBA1, HBA2, HBB, ISCA1, MYL4, NSUN3, OPTN, PIGC, SELENBP1, SLC16A1, SLC25A37, SNCA, TBPL1, TMCC2, TRAK2, TSPAN5, USP12
